Paper: PMC9706707 (part 13 of 20)
Source: Rummagene, which extracts columns of genes from supplementary tables. Genes are given as human symbols even where the study used another organism, and not in the table's order.

Column: mmc8.xlsx-Mouse-Unnamed_6
Genes (996): ATIC EPB41 PRPF40A NPS RAB11FIP2 FSTL4 KCNAB2 FITM2 SLC35F4 HDGFL3 BMP15 ANKRA2 VEGFD PAF1 DPY19L3 TEKT2 HRH3 NRAS REEP1 PGAM5 MTMR11 KCNK5 EIF4E ZDHHC23 SLC15A1 SPRED1 SNX18 RAC3 TMEM161B GCLC AAMP PSMG4 SLC17A6 RNF25 SUGT1 CDCP1 STRIP1 CIMIP1 FASTKD4 LHFPL5 DTL NPY ARL13B TPPP2 RAB11FIP3 TESK2 NOS1 CUL5 ENC1 STOX2 AIDA DOCK9 HIF3A DCP2 SUOX MYO1A FAM8A1 APTX CREM VAX1 MKX SIRT1 AFMID ANAPC7 EDEM1 MFNG DESI2 TAB2 COQ10A IFT54 PDK2 UBAC1 MRPL34 SNX9 VPS37D PRKCI YDJC RGS6 AZIN2 ITGA11 GTF3C4 ODR4 ACO1 WDFY3 SPATA17 PAH GJB5 ELMO2 RHCG CCDC172 FGB SGSH CALHM1 CCDC59 ASCC2 ZNF800 EXOC1L GLCE KIF23 OTP PLEKHG5 GIT1 PMCH CAMKV TMEM185A CFAP161 TSPAN9 STX17 PEX12 LMBRD2 FMN1 TTC3 STK26 CAV3 DMRT2 BTBD6 TDRD5 IDH3B LRRC52 CD247 CREB3 WIF1 TMEM163 MT-ND5 KCNK2 KIAA0319L SMARCC1 CD82 TMEM174 EME2 LRRTM3 KIAA0930 SIRT2 KAT2B PLA2G2E PLCB2 OPN5 FBXO22 CEP250 FLII GRXCR2 ITFG1 SMPD2 KIF15 TRIM41 SOX17 ADPRS EIF3B TLX3 BAG4 DGKH RALY SETD4 RFC1 UGDH MMP24 ARAP3 RIPOR1 DYTN DRC7 MCRIP1 MAN2C1 ASH2L CLYBL IPO7 CAMKK1 PATL1 NEK2 GFRA2 RGS20 ZBTB1 KDSR CHST8 NOP53 F2RL3 FTSJ3 GABRD KCNMB4 ELFN2 CYP11A1 DLX2 CNGA2 POU1F1 ADGRA1 TRA2B REN TEKT5 NEIL3 PPM1G PGD TAB1 NRIP3 G6PC3 SLC20A1 SLC45A2 RAB12 ABCE1 GNL2 AK7 PTPRD NFIB NANS INHA SCNN1A RAD54L CRH MINAR2 TPH2 EMC3 INPP4A ZBTB41 RHNO1 TMEM59L PDLIM5 WDR74 HDAC11 ADPRM CHAF1B CEP89 SMPDL3B SLC27A4 BCO2 POGZ IFI35 UTP4 VSTM2A LHX9 SRD5A2 QKI ZBTB26 OSBPL11 UBTF TMEM132E OLFM3 CARD10 LECT2 TMEM61 OGA ABCF3 CA4 LAMTOR3 BCL2L15 MARVELD3 DAD1 RUVBL2 CEP76 CLRN1 MMACHC PPP1CB IRF1 TRIB2 FOXRED1 RANGAP1 SMAD1 FARP1 SLC28A3 FOXRED2 SNCA CYLD GFI1B LRRK1 PHF24 CTXN2 SERPINB5 HCCS SASS6 G3BP2 TNNI2 NET1 IMMT RUNX3 ITM2C NPTX2 AQP8 PSMC3 TIMM22 NAMPT CFAP90 CCDC186 PUS1 TMEM268 VSNL1 TPCN1 EML3 RBSN RGS7BP SIX2 KDM1A OPTC LRRC49 UQCRQ ACOT12 SLC34A1 ING3 CDC23 PARD6B SCAF11 PLCZ1 SLC25A16 SPATA16 CLCA2 HAL MMS22L PPIC SEZ6 SPDYA SGPP1 MBIP FTMT ANKRD40 POU3F4 RASGRP3 EVX2 SLC44A3 TRNAU1AP ARHGEF7 TSLIG1 MYG1 GUF1 GRIK2 ZDHHC14 KPNB1 TEPSIN GPR20 MTREX ISL1 POGLUT1 ACMSD DDX55 DEPDC7 HRAS RDH5 ZNF326 DNAJC16 MEPE SCN3B CA13 ASB13 APBA3 FOSL2 GATA5 ROS1 MOB3C DDB1 RRN3 RELL1 ALDH4A1 IL2RA KLHL27 LMOD2 EHD4 DBX1 AGR2 CSRP3 DRD3 SPRYD7 CPZ CCNH NAF1 SLC6A17 MAFF SNF8 TANGO2 ZP2 HYOU1 TMTC4 SLC22A23 METTL8 ATP2C1 SLC66A3 AKT2 MANF GLRX5 ATP6V0D2 PAK5 CASD1 EPN2 ZNF207 IFFO1 RAB3IL1 KLHL32 TAAR2 SMNDC1 NAV3 MGAT4D PRP4K HK3 DNAAF1 PDCL3 SLC43A3 PIK3AP1 NAA10 RAB3GAP2 PLK4 LHX3 FZD9 SNX33 PECAM1 IFNGR2 FEZF1 WWC2 OSTN MPC2 RBM14 SWAP70 AIRIM DMP1 METTL24 CNEP1R1 UBQLN4 CNTN2 COLGALT2 LPL SV2A NT5DC1 RNPEP ITSN1 IL9 SNED1 ABHD12 WDR47 OXSR1 EIF2D BMP3 TXLNG AP3M2 ELP1 WASHC4 SYT10 IGF2BP3 VGLL2 ACSS1 CASP8AP2 DAZAP1 FH NPC2 CEP19 GPR26 LCP2 NDE1 BSND IL17RD PLCG1 CER1 GPR139 MPP1 ALDH1A3 GJD2 HHIPL2 ILDR2 TIRAP AP1G1 TCF21 AIMP2 SMARCAD1 ALCAM IL1R2 TMEM114 GABRA4 SLC18A3 EFTUD2 CYB561A3 GATA6 NCBP1 SP3 SERTAD4 SLC4A4 NSUN3 ARHGAP35 NDUFS1 STN1 ELP2 RNGTT MSMP GPR55 NARF MSTO1 ZNF385C HOXD12 HTR7 CCSER1 UST TRPC7 CAST GNPTAB IL6ST ESF1 PRKAR1A EXOC3L1 MYH7B SLC35B2 CCDC6 LRRFIP2 NSUN2 SLC39A12 WDR1 ABCC8 ATP5PF EGR4 HMGCL GLP1R GMPS IDH3A STXBP6 TNFAIP6 NAB2 MED8 PPP1R10 GGNBP2 UNC5A ADCY5 HEY2 NRP2 POSTN RAB33B ADCY3 CLK2 GOLGA3 CSNK1D ENOX2 CAB39 CSE1L PCDH10 GPSM2 ZFHX3 VLDLR NAT10 UBALD2 PAN2 DEF6 EEPD1 CACNG2 CWC27 GHR CDH10 SETDB2 ATP8B2 CPLANE2 SPCS2 CRMP1 ASB18 PEX13 SNAP29 NCSTN HTR4 HCN2 SDF2 IFT20 OGN FGG C1orf210 ERCC6L PSMC3IP EIF3A TNS4 FES WDR13 DYNC1I2 CDX4 CARTPT CDH15 ANKS4B WNT16 MAT1A MT4 IQGAP2 SMAD3 HELLS GDF2 GNS LBX2 NUDCD3 PARP9 TM4SF4 EXOC5 RPIA POLQ KHDRBS1 PTPRA ANKRD10 ARHGAP25 SPINK4 MRPL48 FAM91A1 CNPPD1 CD180 MYLK2 MTMR4 EIPR1 ARSI KIF5B PIGS OLR1 ALB ATP10B SIX6 DDX5 AMMECR1 NOB1 SLC25A1 MPST TVP23A TTC19 EFCAB5 CA2 PHKA2 FERD3L APPL1 YTHDF1 TRAFD1 GYS2 CDK2 WDR48 TBC1D15 C2orf42 SAV1 KCNV1 THSD4 TMEM208 DYNLT3 OPA1 ABCC9 CCNE2 A1CF TCF7L2 PDCL2 GTF2H1 DTNBP1 PSME3 YTHDF2 KDM8 MCM6 KCNK1 RBP3 EVX1 LYN PTAR1 HTR2C TMEM33 CTDSP1 WDR76 POLR2F PES1 ZIC3 ATP12A CHST7 GABRA6 NRDC SERAC1 MAP3K8 OSBPL8 SRC GTPBP8 RABEPK S100A10 RNF139 KPNA3 TAF4B HOXD10 SNRNP40 BLM HYKK SF3B1 CENPL OR51E2 GNRH1 IGF2R HELQ GRIK4 PTGFRN HMBS IDE ATP6V0A4 SYDE1 TBX20 MVB12B RP2 TFAP2D TPRKB KLHL2 SYT9 GNAI3 CDK9 TLE1 C19orf25 CLRN3 GRIN2C PTN MPPED2 PDE1C AHCYL1 RFC5 RAB10 DRD5 SIL1 SLC6A11 FANCG RTN1 BOLA1 SUMF1 PRLH PRR16 LAMTOR2 LRRN3 MTG2 LGI3 ATF6 NDUFS3 RABEP1 ACP5 RASSF3 SRF TMEM62 RAB38 BACH1 NHSL2 CYP1A1 TMEM183A ZFHX4 TRMT10A SBDS MSL1 RIPK1 SDE2 CBFB LZTS3 PRPF4 NDST4 NEK9 RHBDF2 VSIG10 PRCC RGS21 MMAA ISG20L2 HEATR5B DNMT1 MYOG EIF4H STRA6 COL2A1 GMPPA NCOA1 EGFL7 PLCE1 TRIM29 RASAL2 AGT COA7 MRPS12 SEPTIN12 ADAMTSL5 GABBR2 CDCP2 WNT3A TGFB2 MLXIPL GAD2 LPAR4 ABI1 TENM3 ILRUN KCNA4 CTDSPL2 SESN2 PEX16 G2E3 IRS4 TMEM259 MTNR1A DOK2 ABHD17A PRKAA2 SMTNL2 SIM1 HELT WNT8A LVRN ONECUT1 LHX5 HNF1B RIC8A HADHB PIP4P2 SERBP1 CFAP144 WDR70 ZNF704 ZBTB44 NUDT16L1 CARMIL3 TSEN2 PHYKPL IMP4 ZCCHC24 MTMR6 ANGPTL2 FPGT RNF103 PRDM4 SFXN2 SYDE2 SGTA SLC2A2 BBOF1 HJV XKR7 POC1B CLDN19 ITGA9 SLC13A1 BARHL2 FAM20C TTLL9 TH CLCN6 CADM2 EXOC8 NMNAT2 NABP2 SGPL1 CLRN2 ORAI1 LRRC10B ITIH2 HSPB3 ENKUR LENG8 MYF5 PAX1 HHLA1 RXYLT1 ADGRB3 FBXO4 SDAD1 KIF18A PRRG4 SLC6A15 UFSP2 XPA SNX11 C15orf62 PIP4K2B PPP1R16B ENTPD6 MRPS23 PLXNA2 DAG1 NMUR2 ZFP36L1 PTH PTP4A2 NMD3 NDUFS2 CEP135 GPR39 BMF OPN4 ABR CACNB2 EZH1 LRRC8B ZDHHC17 CMTM7 ESRRG ADGRG7 DYRK2 RPP25L VPS41 HYPK SOD3 OIP5 F11 CDKL2 SMIM14 POLG2 NOX3 CPSF7 WDR72 FAM78B RNASE10 ARL14 HPCA DDX4 XRCC2 DENND5A NMBR PIM1 KLHL1 CDK3 TMED8 CISH CENATAC OPHN1 PRMT7 RACGAP1 CHST12 SEC31A FANCL THOC1 SNTN HP1BP3 LEPR KPNA6 FAP TBC1D19 CKAP5 ZNF341 GPATCH3 GRM3 ITGAV TOX CCBE1 SCLT1 ANO4 FBXO39 EFR3B PIKFYVE WRAP73 RUNDC1 SFPQ RIOX1 PIAS3 KLHDC10 SLC38A7 HACD3 TRAPPC13 TNFAIP3 ABCC1 UBL7 STT3B RBMS1 DTX4 GRIN3B NR4A1 NDUFS8 NEK1 KDR MRPL37 SOX14 RGS10 MT-CYB FYN KIF13A IBA57 TMEM86A RUBCNL ASZ1 LEPROTL1 DRC4 SGIP1 ARHGAP1 FGL1 PLPBP ARCN1 TLE5 PLBD2 SELENOI GPATCH8 PRADC1 HTRA2 CIAPIN1 KCTD19 ECSIT PID1 CDC7 TBC1D32 PRKG2 GLMN RAB35 SSTR1 FMNL3 FZD1 HMGCLL1 FREM2 EPRS1 GLRX3 ZNF518A SLC25A15 GRXCR1 NDFIP1 TXNRD2 FBXO28 TFAP4 UHMK1 RPGRIP1L LZTS1 SLC35B1 GOLGB1 RAB11FIP4 AARS2 F13B SPP2 C8B M6PR INTS8

Column: mmc8.xlsx-Mouse-Unnamed_7
Genes (997): PNLDC1 SNAP91 EPHB3 CD28 DDC EFNA5 ITIH2 CAT ADAMTS3 INHBA TENT5B VDAC1 MYOZ1 SLC12A2 MAP3K3 TM9SF4 GATAD1 MAPT SOX17 KBTBD13 PATJ NRAS PAN3 GALNT18 ACVR1B NMD3 COL5A2 PRRC1 CKAP4 MMS22L HOXC9 MAP2 INTS14 PRICKLE2 DNAI1 HOGA1 NAT10 FBXO30 OVOL2 LHPP RB1CC1 SLC6A7 MYO7B MEX3A LYN MED12 CFAP97 SPDL1 EPCIP RECQL VAMP4 SYF2 MAIP1 PPIL6 PSMB3 KCNIP1 FCHO1 FZD7 FARSA ERCC6 THY1 DMRT3 NEK8 MSTO1 HERC1 EHD3 DESI1 P3H3 CYP26B1 PTGR3 CRYAB ZDHHC21 ARHGAP21 OSR1 ISLR RNF141 PRR16 PPIF SMG7 CSDC2 SLC16A3 ATE1 FGF10 CRYL1 SPTBN1 ELMO3 WARS2 ESF1 METTL24 FRYL MEF2B ADCYAP1R1 CHAF1A CCDC85A MRPL3 CLTB RBP2 WT1 VPS35 MATN4 FAM171B PCYT1B MMUT NDST4 PUSL1 ACTN1 TMEM174 SLC38A3 SERTAD4 KIF3A ADAMTS18 EPYC HJV VGLL4 CRABP1 FARP1 SPSB1 KLRG2 OLFML3 WDFY3 CCR6 ARFGEF3 EIF3A METTL21C ENOPH1 CDKN1B RNF169 PHF21A GRID2 CHODL TMEM245 G6PC3 NAA25 OR51E2 GIPC1 ASAP1 TXNRD2 P2RX4 CSRP1 MRPS22 USP7 SAMD4B SLC26A9 DPYSL5 SLC25A20 PMVK EIF2B5 ACTR5 VPS11 TEK SLF1 AP1B1 FAM110D MYOZ2 NOL6 DDR2 PDGFRA PRDM16 SCG3 COLGALT1 AP4E1 CCKAR PTPN12 ABHD6 MST1R CAVIN1 GPAM PHF6 RABGAP1 IKBKB FBXO34 BRIP1 RABEP1 RPUSD4 NR1H3 FASLG POP4 C1orf216 MRPL37 GNS PTPN3 CNOT1 PLCE1 HEY1 KCNA2 EXTL2 DCN FOXJ2 SLF2 EPHX4 DOK1 SF3B1 ABCD2 PPRC1 TIAL1 ELMOD3 GJC1 EPB41L4A ROR2 DNMBP RELL1 ANO3 AREG POMT2 CEBPZ ZZEF1 YIPF3 STAT3 GPR149 NUDC CIAO2B PHAX STOX2 HK3 ABCB6 VSNL1 HHIPL2 DAP3 AGTPBP1 ACAA2 SH3TC1 ECPAS ST8SIA4 PSMA3 CARD11 PHACTR2 CRNKL1 SNAPC4 UPF1 TMEFF2 NDUFS3 NETO1 C3orf70 AIDA OTUB1 NOL4L NRIP3 LHFPL2 ANPEP POLA1 VPS37C CHST8 GOLM1 RALGAPB YIPF4 TNFAIP8 SYNDIG1 DCUN1D4 GOLGA4 EXOSC8 WWOX ZNF513 GALK1 CD9 AKAP10 FGF16 ZPR1 DYRK1A HAND2 TAGLN3 TRIM24 ERC2 LMO2 USP24 HEMK2 FLRT3 TMPRSS7 DPF3 ME1 SPP2 HIF1A BMP2 TUBG1 FNIP1 PSMC3IP GPR171 KCNN1 CRP NDRG4 JCAD KLHL41 PRKAG3 TMX3 SRRM1 TMEM106B DNAI7 GFAP EPC1 NIPAL4 STAP1 LRP4 FAXC INO80 DPP9 SASS6 HIP1R SRPX CDCA7L RTN4R YPEL4 ZNF687 PIAS2 NGFR NPY2R CUTC CABP2 IFT80 OXNAD1 YTHDF2 PHF20L1 OGT COL13A1 WASHC5 COL14A1 FGL2 PCDH19 POLR2D NKD1 LOXL3 INTS3 EGFLAM NBEAL1 TMEM132A CADM3 COL8A1 RNF180 RFTN2 SRMS CSRP3 LAG3 HDAC2 INPP5K FOXS1 STIM2 GRHL1 YEATS2 SVEP1 GCG IL12B ARRDC4 PPP1R8 SLC4A7 SSTR5 LRRC39 DHX38 PDHX SLC35F5 CCDC90B MICU3 PCBP2 MB21D2 TTC14 ZRANB3 FNDC5 RSPH9 FABP6 SH2B3 ABHD11 MARCHF6 OPRL1 NCOA3 POLR1F ZDHHC2 MSRB3 MFAP2 ARFRP1 PORCN PLEKHD1 LRRK1 ANAPC5 SLC46A1 C6 SHPRH MKKS NEMF FSTL4 KIAA1143 SYNPO ADGRG5 IFT56 LPAR4 BAIAP2 ASXL2 BRINP2 PHB2 VIPR2 RAB39A SERINC4 INO80D NDUFAB1 NUP85 PRLH PARP16 TRIM23 EIF2B1 MYO1D JMY RAI14 PDZD8 E2F7 RNF216 KCNMB1 TMEM184B LEO1 SYT16 GJA4 F9 MAB21L3 TEF ITPRID2 ATP6V0A4 WDR7 DHRS9 ADD1 CBX4 HIP1 EVC2 EIF3H TRIM35 FBXO32 MTMR14 CPEB1 ZDHHC4 CAMKMT B4GALT7 SKAP2 CCL5 SERINC5 CTR9 RIC8A SMARCAL1 PTGS1 ADD2 OTOP3 GDNF GID8 TCF3 CDH5 GINS2 MTNR1A XPNPEP3 LRCH2 SYT14 FASTKD3 STRN CELF3 PLCL2 JAK1 POLQ TCOF1 ZMPSTE24 P4HA1 ENTPD5 F2R HOXB7 DOK4 AMMECR1 COMMD9 PCBD1 SCAF8 EEPD1 SEMA3C MRPL22 ALG14 CAV2 WDR44 DAGLA ZMAT3 BARX1 BNC1 EXOC8 C2CD4C GUCD1 SH2D3C YPEL2 IL21 RPS6KA3 DIS3L SPSB4 AQP9 FICD PRMT7 SERPINC1 TRIM28 KCNIP4 NPR2 ATG16L1 UPF2 DCP1B NDST3 NOS1 OPCML OPA1 RAB12 GRK2 CSF1R DNAJC5 GAS6 DMXL1 TOP2B DNAJC22 THOC1 C9orf152 HDGFL2 MLKL DDX54 CHD5 CUL5 ANKRD52 KIF5B SLC4A4 QRICH1 KIAA0513 FNBP1 DOP1A FBXO28 CTLA4 TENM3 NETO2 BCL11B KATNB1 MSANTD2 CPSF2 CD2AP DCAF7 LCK BCL6 KYNU FES RALB CTPS1 BAIAP2L2 SETD5 TMCO4 RAC1 PRP4K CLCA1 APOBEC2 DPEP1 PCCA STX6 GIT2 ZBTB43 PMP22 EIF5B UPK3A SLC8A2 DAGLB NIT1 HYLS1 SNX2 NFX1 SLC25A42 NPTN SUCO SYT4 PDCL2 CARTPT TBCD ADCK1 LUC7L TBC1D1 CACNA2D1 ITGA6 RGS6 DTNA QSER1 AP1G1 GUF1 CYBA ARID3A NCSTN PARPBP ATF7IP P2RY1 TAF13 GSN MSH6 YIPF5 RBM46 KCTD12 MDFI ENTPD2 IGFBP7 RND3 PRRG3 FLT4 TFAP4 BEND3 SLC30A6 CYP1B1 CCSER1 LNX1 PLK3 PTPN5 PHF2 RGS13 MARK1 SMARCB1 FSTL5 DENND5B ADGRL2 MRAS EIF3L NAMPT STAMBPL1 RGS19 TTLL7 IGDCC4 HDAC11 NT5E CDC6 MAP1LC3A OLFML2B HOXD10 SMTN ROBO2 MAP7D1 PRUNE1 BCL2L14 CTSS PPIC MCM4 MRPL44 NUMB PEAK1 THSD7B STK4 CFAP45 PHC1 CNOT4 COL1A1 AMER1 CD14 AHCYL1 MAPK8IP1 TTC1 CCNL2 PLA2G6 DBT BACH2 GRAMD1C LGR5 ACOT7 MIEF2 RASSF10 TENT5A LTBP1 ANKRD49 WWTR1 MAP3K13 AREL1 HAUS1 RBBP6 PDGFC GPR18 MTHFD1L TFEB HNRNPU HOXB4 YAP1 NCBP1 SF3B3 CLYBL ECEL1 EDF1 PRRX2 CNOT6L RGS17 STARD3 NIPAL3 ABAT ATAD2B UNC45B CSNK1D USP34 PLCB4 RBPMS STK32C TRAK1 ZNF830 RGS10 CALHM5 SGMS1 TRAK2 CLDN10 P2RY14 STK35 MRTFA FRMD4B TBCK PSMD1 CREBRF PTPN14 HCK CALCRL SLC5A7 DCLK2 ATF4 SLC5A12 REV3L FHIP1A FBN1 EHF ACVR1 ERO1A KIF13A ANKS1A LYPD1 GNB4 SLC25A13 CPED1 IKZF2 PHAF1 MNT PNN AGA KCNH2 PRDM2 SLC18A3 DGKA STRIP1 UCHL1 NELFA SRF FABP1 RSPO1 HERPUD1 LMBR1L DNTT ABRA ZC3H12D PIK3CD PIGT CEP63 CASP8AP2 MOB3A ATG13 SDAD1 DHX36 GAS2L3 TGFA MSMP SHISAL1 DFFB ONECUT2 ITIH5 SPHKAP PRKAB1 MANEA RRP15 MSX1 GDF9 CHRNA3 MAPDA AKAP8L NSUN3 EDN2 ANKRD28 VAV2 C17orf75 VEZF1 CLN6 EARS2 VAMP7 FETUB PNPLA7 SYT9 KCNN3 COMMD2 SLC15A4 SCPEP1 BICRAL S1PR2 FOXA2 MFN2 IARS1 DR1 FN1 CCDC167 CENPP IRX4 UNC45A MYO1E NTN3 GCNT2 DKK3 ZBTB20 PTTG1IP TSLIG1 QARS1 MACO1 MYBPC3 RASD2 IGF2BP3 MAP3K5 EBAG9 B4GALT3 CMSS1 GRPR NAXE BRD2 SCEL CDKN2C LEAP2 PAFAH1B2 ADAMTS6 NOB1 RSRC2 STIM1 XYLT2 GEMIN6 PANK3 DNM2 CRLF1 ROGDI GAP43 DCTN5 HOXC10 DARS2 VPS37D TYRO3 IFT81 ACOD1 TEAD1 FOXK1 STARD8 YY1 CHAC1 COP1 SIRT2 ZFHX4 RERG MAFF UCHL5 DEAF1 ANKRD17 ANKRD1 KLHL30 FLNA FER1L6 GIP EAF2 MPP3 HARS2 LGALS3 IST1 ETV1 TBC1D32 RIPK4 ORAI1 FHL1 NOLC1 ALCAM APOA4 BLOC1S4 EFTUD2 CD34 SMAD5 RIPK2 PRPF8 SDCBP2 SOD3 CTDSPL CTTNBP2NL CRBN NDUFAF5 NTS MARVELD3 POPDC1 HOXC4 ATXN7L1 REXO5 PCDH7 NCF2 MBOAT1 UMPS METTL18 PDS5A AGRP HACD3 VIT TSC22D2 WASF2 CLK1 ANXA6 HCRTR1 ZFC3H1 ARHGAP17 GATA4 FLT3 CREB3L1 CCDC93 ANTXR2 HOXB5 POGLUT1 RGP1 VEGFD LMO1 PDGFB CORO2B ELMOD2 RARS2 GTF2E2 AMOTL1 DDIT4 ENSA DNAJB5 OSTM1 CYSLTR1 RAB7A KLHDC8B DMRTA2 ITGBL1 SCFD2 PANX2 NRG2 TMEM17 NOS1AP PRR11 USH1C PARD6G CRY1 PDE3B CKS2 HMCN1 WASL ASTN1 XPO4 RLF GLRX3 RBM15 N4BP3 GRIA3 SLC38A2 ASAH1 RBMS1 TMEM131L PTBP2 GALNT12 FGF9 TWF2 PHF13 RGS7 CIDEC TMPRSS2 BCORL1 PAH SYAP1 MLLT10 HMBOX1 EP300 OTOS GNPDA1 FBXO9 TUBGCP5 BIRC6 SMG6 NOX4 CEP120 CCDC186 R3HDML FGR EEF1A2 PRDX4 HSD17B4 RNF126 NDC1 MGA PCDH17 HNF4G SP4 KIF5A HYPK DENND1B HCFC2 SCYL2 ERO1B TBXA2R ATP6V1B2 PIK3C3 HOOK3 USP49 RORC RARRES2 BRD7 SLITRK3 GRIA2 ADAMTS12 LPO OSCP1 ARID2 WFS1 PTPRD DKC1 NIT2 MARK3

Column: mmc8.xlsx-Mouse-Unnamed_8
Genes (995): PPM1L SLC22A15 WDR13 CBX4 TMEM39A ADD1 IL12RB2 SLC39A9 MAPK12 GPR183 TMEM127 GCH1 DUSP29 DRD2 GUCY1A1 OIT3 DENND5B COL2A1 DNAJC6 TMEM185A KDM1A FAM120A SIRT2 KMT2E FGF18 SOSTDC1 PPP1R8 EEF2K POU2F1 DYNC1LI1 SYT12 NCOA6 RC3H2 CCSER2 SAMD11 AGT SPX MAP2K3 PPP1R16B NEXMIF ITPA CACNG1 SLC18A3 CERS3 ZCCHC24 SSTR5 KLF5 MRTFA OPN4 VAMP4 HRH3 CIMIP2A FOXN1 CRTAC1 SCAF4 FBXO28 DBI DCTN3 CCDC61 IPO13 DRAM1 STK3 MMP16 COLGALT2 DCLRE1C VPS37C CRYBA2 UBAC2 EPYC FAM163B GRIN2A F2RL1 FZD7 KGD4 RBP3 EVX1 SNUPN RRP15 SNX27 DDX31 MARK1 TEKT1 TRA2B PRKD1 PRKAB2 ERP27 NTNG2 SLC41A1 SLC24A2 PRKAB1 ZBTB7A EDN2 SCRT1 FGF6 ERCC8 TAB3 DCAF1 CIB2 LHX6 MRPL44 SLC7A9 C1QTNF2 CCR10 MTPAP SLCO1C1 COL17A1 DSEL BCAP31 SVEP1 TSPAN1 CDK14 PCCA ATP6V1G3 SMIM14 ZDHHC22 CCDC172 GABRA1 NDEL1 MAGI3 SLAIN2 AARS1 FOXI1 ALDH1A3 AP1G1 IL18R1 SCNM1 CYP26A1 LETM1 NOLC1 SPATA4 HPCA LRRK1 BNIP2 FEZF1 IER5L SDE2 PIAS1 PPIP5K2 MRPS11 SMYD5 PTGR3 SMURF1 CLYBL PCDH18 SRRM1 CARS1 SAE1 FLRT3 BSDC1 NR1H4 TIMM50 SH3GL1 GPR149 ATP6V1A MED31 SMCHD1 TBX22 RGS7BP TCF12 AP4S1 GPATCH1 GPR180 ANO6 LTA4H SLC23A1 DAGLB SPAG6 PRRG3 HARS2 SMARCB1 SLC22A7 INSYN1 TFAP2D SRSF11 TMEM132A RAB3GAP2 TECPR1 TMED5 ARHGAP26 UBXN2B LMX1B MTRF1L NUDCD1 STAT4 RNF13 NOL11 MAEA PIP4P2 SH2B3 GUCD1 KCTD20 LIMK2 EIF2B4 RNF41 KANSL3 ALX3 EIF4B PPIB FRMD7 FASLG SCG3 ACOX1 TENT5D NXPH2 SVOPL CCDC32 UNC79 KBTBD3 NHSL3 PPP1R9B TMEM207 SLITRK1 CLEC3A C18orf21 RPL11 EPN3 IRX3 FANCD2 NUDT1 UBAP1 SNW1 MGAT4C RNF214 GHRHR ITGB1BP1 GSPT1 S1PR3 USP49 GHSR PRPF8 DNAJC16 GEMIN6 LSM4 LHX8 FICD KIF2A LIN52 DOLK RAB33B TRAPPC11 YAF2 NCOA5 ZSWIM3 TKFC GNS PRDM16 SRBD1 ARPC3 ASF1A AP3M1 OTOP1 GNAT2 SENP6 FSTL4 DIMT1 NDFIP2 SYT6 TRPM8 RCBTB1 ITGB1 PRMT8 CDK5RAP3 TRIM3 CASQ2 C7orf57 SOCS5 GAS2 KIFBP ALX1 PAX2 SVOP DIPK2A LRRC52 MBIP CYBB TSC22D2 RPAP1 PIRT CLDN3 VANGL2 MYOG COXFA4L3 RBBP8NL SMPD1 BORCS5 HIBCH CLVS2 CERT1 PAX3 MRPL10 NR1D1 HCFC2 ADH5 RB1 AP5M1 MCU BTG1 FAM81B TKT ACVR1B MYT1L SNX22 CCDC174 FAM53B C8B RDH5 GOT2 PCYT1A C8orf34 UBL7 E4F1 CAT WFIKKN1 MASTL POFUT4 WDR47 OPN5 FANCL TNFRSF13C VSIG10 FBH1 APPL1 INVS ZDHHC21 ANXA7 MSC ANXA10 RILPL1 SPATA17 EIF2B3 MYBL2 ANO8 PKP4 CBX2 FGF10 ASZ1 TBR1 ZFYVE9 DLK1 TLE4 CCDC60 THNSL1 GDF11 SUOX PTGFRN PLCZ1 SLC17A6 GNPDA1 PLCG2 SIX1 CHPF KLHL1 SERINC4 MOB3A DSN1 FBXO9 SALL1 POU3F4 ST3GAL5 HAUS2 PIN4 FAM91A1 GOLGB1 APOD PPP4R1 EIF3L NDUFB5 RAD21 R3HDML TRPM3 JMY OMD SEPTIN12 ARID3C FAM135B MBOAT2 PRKCI BPIFC NR5A2 AGPAT5 WEE1 KCTD4 FMO3 AHCYL1 SLC6A17 KCNQ4 FYCO1 SPTAN1 ACSS2 SORT1 CFAP90 BAIAP2 KDELR3 BICRAL PIM1 SLC12A1 TBX4 CCR5 FBXO4 ANKRA2 CPSF7 VOPP1 DUSP19 BCL11B PDHX HHLA1 CCNY PRTG ZC2HC1A TRMT5 TGM2 LRRC3B SGK1 CLASP2 RS1 STX6 ANXA1 CDK15 CELSR2 MTPN SPNS2 SLC30A3 TMEM45B TIAM2 CRADD TRADD SLC28A3 NPR2 MMAA LZTFL1 RABEP1 MRPL47 IL6R CLK3 EEIG2 CRBN SLC6A5 IDH1 SLC41A2 SLC25A14 JADE3 HMOX1 GABRA5 NUP37 ABCD3 FST TRIM41 DNAJC13 BCL2L15 PHF3 MSMP HYOU1 RAB10 LAMA4 KIZ TPM1 GCLC RALGPS1 USP43 OPA1 MINDY3 ZIC1 ELL2 GAP43 FANCI SPINK6 BTG4 BMF IRF1 USP21 GRIA4 METTL18 ZER1 PLCH1 EFCAB5 GJA10 KBTBD13 NCKIPSD SLC43A2 FIG4 TTYH3 NARS2 VGLL2 OLFM4 PRDM13 KARS1 B3GAT2 SH3RF2 BLOC1S4 SLC45A2 CHAT GDE1 LRIG1 TDP1 PSMB4 AKAP12 REN FOXS1 GPR139 RFX6 VEGFC ATOSA REEP4 PAX6 GFRAL PIAS4 HOXB6 TSSC4 ACKR3 PPP4R3A LEO1 ADGRG1 PRDM6 TAAR2 CHCHD5 KCTD9 SNTB2 UBE2K GATA4 EXOC1L RGS18 DRC7 CFAP100 GRHL3 GCC1 FOXJ2 HTR2C UBE2J2 DHRS3 APBB1IP PIK3C2B PDGFB TEKT3 LSM14A VPS11 CUL5 FEZF2 AQP2 ING3 ARL13B CARMIL3 HCN2 RASL10B FLAD1 TNFSF8 SLC66A2 DBR1 PRDX3 SAV1 GUCY1B1 MAEL IFI35 EBF3 COLGALT1 MTNR1A GRM4 TM9SF2 STMN2 MLST8 TMEM62 VIT SV2B WNT8A GSK3B MGST3 FERD3L TMEM108 MNT TFB1M COL26A1 KLB NEK8 FN3KRP CEPT1 DLX2 BMP5 PKDCC CREB3L1 VGLL4 LMX1A NOA1 DPEP1 TDRD3 QPCTL CUL2 DEAF1 NAA20 PTPDC1 ATP8A2 GTF3C1 KCNF1 OSBPL8 CCDC85A PLEKHA2 GUCA1B RER1 SLC11A1 OGT GPR119 GPR55 ZBTB2 POLR1B CCNL2 ELF1 SYTL4 SLC9A9 HOXC13 KDM3A AKTIP SHISAL1 NCEH1 CCDC102A SLC4A9 SCAMP5 UTP25 KCNK16 LLGL1 EPN2 SLC25A38 NUMA1 PPP2R3C GDF5 GABRP SLC16A2 RRBP1 LECT2 CCND3 PROM2 ARAP3 C1orf35 SASH1 LACTB GOT1 TMEM245 HOXC11 SMAD5 PPARG POP4 PSMB7 EEFSEC ZBTB1 ELK4 PPFIBP2 TMEM39B BIN2 TBL1XR1 OVCH2 CCK TULP1 METTL8 COQ5 INA TMEM161B PLIN2 MTRES1 SIX6 SEPTIN7 ITSN1 SORCS3 MXD1 TLX3 KCNE5 CACNG2 BAHD1 MICU1 TEX12 PRKCA GRPR KIF1A RPUSD4 TRAPPC4 TIPARP SUV39H2 EOGT ITM2C ST3GAL2 SIM1 ACOT8 RELL1 CARD11 RPTOR RAB3C MARK3 RFX8 HOXC12 RBSN VTI1A CREG1 RAD23A SIN3A PHC3 GFUS ARIH2 MRPL28 MRPL20 LEF1 RNASE10 FMR1 PRR7 KCNK2 PHTF2 JCHAIN GRIA1 PCYOX1 DTNBP1 ADNP2 NUDT14 VAX1 ATF7IP SLF2 RNF34 SECISBP2L PIAS2 EDC4 BICC1 TAF6L CTDP1 STXBP5 LRRC73 CD40 LYSMD3 FGF16 TIMM10 PIK3CB SF3A3 FKBP6 RAB2A DCP1A TRDMT1 EXOC3 HADHA PAPPA STK25 SFPQ NRGN DHX35 MT4 WDR41 TSLIG2 FABP6 SMARCA5 PEX6 NPRL3 DHX29 NDUFAF7 KIF3B OTP CTNS TIMELESS SLC5A5 CKAP2 TXNDC11 STRN L3MBTL3 PTPRO DAB1 MAP2K5 HS3ST5 ARL1 TXNL4B ANKRD34B CDX4 RGMB TMEM38B NDUFAF1 NEK1 DHX30 PROS1 MAP4K5 GFRA2 DDX27 CDH5 KDM8 CC2D1B TTLL7 MRPL22 NOX1 RPS6KB2 GIGYF2 UBA3 UQCC6 IL9 OGDH PXN TECRL SUGP1 ELMO2 ABCG8 TANGO2 MAX IQGAP2 TFIP11 TMEM59L TCF15 UBN1 BSX CTSZ MYF5 CLDN19 APCDD1 GALNT18 PPIG ZBTB41 PEX5 FMN1 GPATCH11 TMF1 CER1 SHF IFITM5 FZD9 ARID4B NT5C1A CCRL2 ARHGDIB IGSF11 TRAF4 NSFL1C ARL5B U2SURP MAL2 SREBF2 FHIP2A HOXC6 MFSD11 AP3M2 DNAL4 PHYHIP AGPAT4 GSN SLC16A13 SWAP70 NAGPA FOXA1 DAPK2 HHIP APOO OPHN1 NDUFAF5 SPDL1 NOP14 ALG6 SIRT6 TMTC3 RNF6 LPGAT1 CRTC1 C1orf198 KCNK3 ABCF3 CIB3 PCIF1 CPLX3 ALOX5AP GRK2 NIF3L1 UBE4B KLF15 CRYBA1 TMCO4 MGAT4D VANGL1 PDIA5 LYN GYG1 SOST SGF29 SCN3B MRPL54 GLP1R CFL2 HEPACAM TRIM55 KHDRBS1 ZBTB24 AICDA HK1 ALDH4A1 DDX55 ENPP2 GIMD1 PSMG4 CDHR2 SLITRK6 HAPSTR1 DMRT1 NHLRC2 KDM2A CFAP144 HOXD12 SLC37A4 FBXO32 GRXCR1 HCK DLX3 NEK9 SPPL2B DCLK3 MED6 ABHD5 AGTR2 PIK3R1 RAB3B PMPCA SBNO2 CRHR2 SSBP4 NOL8 IFNGR2 WDR72 ANKIB1 WDR48 TGFBRAP1 MME CNPPD1 RSBN1 FBXO39 SEC63 ATP1B4 BTBD10 C2CD5 NFKB2 TRPC6 MMS19 FAM3C ONECUT2 GPS1 KCNH4 LHX5 DBX1 FEV GLRB TXNRD3 DDX28 RALA APIP MAS1 DHX8 CARTPT NAA60 MERTK LONP1 ELF3 KDM1B NELFA PRKAR2B ACVR2A BABAM2 DNAJB9 C21orf91 RNF32 ACBD3 RGS21 BMP15 TARS3 IL18 RUBCNL KPNA6 ZFYVE26 ITIH2 RBM18 HACD3 PLA1A SLC39A8 SOX14 GCNT3 OGFOD1 KIAA2013 KLHL10 FTMT BTBD9 SEMA3E ELFN2 PEX11G GJC2 FAM184A ALG2 EFL1 B3GLCT MIDN MSX1 MIMS2 BPIFB6 CADM3 TRPC7 BARHL2 NMD3 MAP4K3 POLH GORASP2 CIT HNRNPA0 CYP7A1 RGMA NPSR1

Column: mmc8.xlsx-Mouse-Unnamed_9
Genes (993): NRN1 CARS1 DCP2 DNAJC17 CRYZ SLC26A3 GPR50 TFCP2 RUSC2 ACP6 LIG4 CYP1B1 PUS7 SELENOT LCA5L MAD2L1 ARHGDIA ACAP1 GKAP1 YIPF5 STRIP1 OSBPL2 POGLUT1 PWWP2A SLC16A14 KCNIP1 ATP6V1G3 RINT1 TIRAP GPN1 WEE1 POGLUT2 MRPS22 ATP10B PSMB1 FRMD4A RABL3 CHIC2 BCAS3 ENPP6 PPME1 RGS9 HOMER1 GPATCH3 TMEM208 FASTKD1 KDM5A FRS2 ABCA12 MED11 GTPBP1 LRRC15 SYBU GAP43 CYYR1 LETMD1 DPCD APCDD1 LLGL1 CDC123 ADAMTS6 IP6K3 ADCY3 MEPCE NAAA STX2 PPP2R3C MGAT5B DR1 SIPA1 CER1 TSTD2 ASIC1 LIN52 SMCO3 MAST3 NDUFB9 KITLG RPS6KA3 ANKRD10 UNC93B1 PRIMPOL SPPL3 TRPC1 NSG1 CENPL GNAT3 RPRD2 TCAIM FLT4 POFUT3 PAM NIFK RAB33A TMEM185A E2F7 MSL2 ZNF704 MAP3K6 AKTIP KDM1A CHAF1B NUDCD3 ZC2HC1C ATAD3A THSD1 KCNQ4 MTFMT ADCY6 KDM5B STT3A TLX3 SCAF4 CNOT6L MEF2A SBDS TDRKH PLEKHM3 MT4 FITM2 MYMK ATP6V0D2 HPCA RNASE12 ABCA5 NUP43 TBC1D22B RAD9B KCND3 ARFRP1 GABPB1 TP73 OGFOD1 TMPRSS13 MAP4K3 TIMM10 FAABTP MYOG AGPAT4 ISYNA1 KCNG3 FAM234A TNN ANKRD46 RXRG KRR1 LITAF TIMM21 SSTR5 ZDHHC9 GIGYF2 ANKIB1 FBXO34 LGMN RAPGEF3 RACGAP1 GNPDA1 RBM14 NPRL3 GDAP2 HTR2C LRRC42 CLCC1 KLHDC10 BEND6 PIGS TAF4B PAPOLG ATP12A NR4A3 COL9A1 SBNO1 AP2A2 UBASH3B GLOD5 NR1D1 TSC22D2 HACE1 ZER1 RFC3 NEO1 PDPR VAMP4 ELAC2 PLEKHF1 ZMAT3 TRMT2A PLEKHH1 TMEM62 KCNJ2 PECR TFIP11 SSC4D TMEM65 CALR PIH1D2 PTTG1IP KLHL35 LRPAP1 KCNH5 SUPT3H STAB1 SUPT6H SLC36A1 LRMDA RCC2 INHA COL14A1 SERPIND1 NAXE SLC44A5 CCDC88A CLK2 OTUD7A RBM45 UGGT1 PLCH2 MAP3K15 CBLB RHOBTB1 DDX6 MTMR14 UBN1 COL8A1 PSMC5 KCNK1 GATM TM9SF4 NKX2-5 MYO3B TNPO1 LBR ARHGAP24 PURG COQ9 OSBPL8 ESM1 BRCA1 CABP4 SMIM7 KHDRBS2 SLC5A5 GJA10 PTPN2 DCX RBSN PSMC1 CAPSL YEATS4 RELA C21orf91 NTN1 PRMT3 ACAP3 G6PC1 AGL OGA STUB1 B4GALT2 GMIP SAE1 YAP1 TRAK1 MSMP CASKIN2 DPAGT1 ATP5MC3 CNOT10 MANBA TASOR MRPL37 PKD2 LAT2 BTG4 RUVBL2 SACK1C GOSR1 PICK1 SDF4 FAM13C WFDC1 LZTFL1 TEX264 PSPC1 WWTR1 LETM1 CPED1 P3H4 TMEM33 LEF1 HEATR6 CLCN7 GLCE GRB10 POLE CPEB3 ENPP4 CAPRIN1 ASB18 GTF3C3 PRR5 ATG2B SCNM1 HELZ CDC23 FGF6 WBP2 SERINC4 GTF2H3 SCN2B MYADML2 THG1L KIF23 C2orf69 DHX32 MRTFA RGS20 DIPK1B PNLDC1 DRC9 ZC2HC1A CD180 DNMBP NOS3 PSMD1 HAUS2 DPYD DHTKD1 ZNF513 RDH5 LINGO3 UGT8 MEGF11 ATRNL1 PIGW MACIR SEMA3F ZFPM2 VPS26C SVEP1 MGRN1 ITIH5 NUDT13 KCNRG SLC6A11 VSTM2A GPR171 NT5E RAB39A ARL14EP FAM171A1 FBXO28 NEK9 ARB2A PDE4D GPR149 SPTLC2 TTLL1 MACO1 KIF1A PPM1G DIAPH3 TRPC5 WDFY2 UBE2J2 MTIF2 STXBP5L MYT1L BRPF1 SLC35H1 JAZF1 UPK1B PDSS2 IPO7 ATP13A3 GJA5 BSDC1 TBCCD1 UBAP2L JADE1 BZW1 FOSB ARCN1 SDE2 NTNG1 KLHL3 BOC SLC35B3 FIBIN ENC1 EAF2 CAB39 RPP38 NECAB3 SLC38A11 EHBP1 VAV3 NR0B1 TAF5 GLDN KLHL14 SORT1 LDAH MLLT10 GFAP DHDDS AKT2 YWHAH STK31 IGSF9B RAB3A SLC16A2 ZW10 ENTPD3 PPP1R3C MTMR1 ELAVL1 GTSF1 TRPV1 GALE BRINP3 PNKD SMARCAL1 ZFC3H1 GATA3 SIVA1 SOSTDC1 LPIN2 ARRDC2 SH3TC1 MTURN FFAR2 GGA3 SUV39H2 TTPAL SETD5 CKAP5 CHRNA7 KIDINS220 SUMF1 TOM1L1 PRPF40A IKBKB ABHD3 GABRA4 UNC50 BBX NR0B2 NAGPA C2orf42 ABRA BANP KLHL27 ANXA7 TPGS2 INPPL1 SMG7 GHITM OTUB1 NUFIP1 NEUROD6 PCSK4 IPO9 DENND11 RBP4 IGSF11 SLC5A9 RNASEL DRC7 OAZ2 OR51E2 SLC35B2 SLC25A28 RDX BIN2 POLR1E ABCG1 INTS7 RAP1GAP UNC45A RASA2 ATP13A1 CAVIN4 RTCB EHD3 SLC27A6 CACTIN AHSG POU2F1 KCNJ8 GTPBP4 RDH10 NFS1 DYNC2LI1 AGK NUMA1 SLC16A8 PRICKLE2 NIPA2 HCRTR1 UBAC1 DPP9 PHKG1 ETFDH AACS SUGCT NCOA5 ATAD2B REPS2 LPAR1 CNDP2 EPS15 PIGU CLINT1 PHF13 PSMB7 RFWD3 CHRND RFX6 ARHGEF12 RNGTT RNF111 TANC1 PUSL1 SLC6A19 TTK PES1 BACH2 ADAP2 APOBEC2 SPATA17 SYT10 PENK SLC8A3 MKNK2 ZAP70 CISD2 PAN2 YTHDC2 CUL3 ARL1 NUDT7 FGFR4 MIEN1 ZBTB44 PRRG1 TMEM179 TASL PDCD4 ANO5 CYB5A TPPP RIBC2 SEC31A CCNO METAP1 IGSF3 IDUA SUGT1 NUP35 GPSM1 PPFIBP1 RHBDF2 CTTNBP2 GNL2 KIF7 CREB3 LSG1 NSD3 TOR2A CD2AP GNAI3 MSGN1 IL31RA FETUB ANGPT4 BUB1 RUNX3 CTPS2 RIC3 CDK10 S100Z ORC4 ILRUN PLA2G4A ORAI1 PCDH10 SBNO2 SPDYA RBM39 STX1A ATG4B LSM4 MED30 PDSS1 MICU1 MED6 MPP3 DENND2A GDNF TOPBP1 PRKAB2 TRAPPC4 PREX1 SNAI1 CCN2 POLH ZPR1 SMOX CASP8AP2 WIPI2 MAP2K5 METTL9 BMPR1A MON1A SLC5A10 GGPS1 RAB33B TAF1C RLIG1 CTCF BICD1 TOP2A AATF CYP46A1 MSANTD2 RBM26 FGF20 TMTC2 PTPRF SERPINE3 MRI1 MATK NDUFB10 PTX3 AKAP8L PRDM10 SNX17 CBX5 PFDN6 RBM46 GALNT16 CDC6 ZDHHC6 TMEM70 KCNMB4 PRPSAP1 ANGPTL4 CCS HOXB13 ASB7 TRPC4 SLC27A3 USP5 CRTAC1 RAB11FIP3 RGS16 CSPG5 CYP1A2 RCOR1 PSMD11 BRPF3 AKAP11 ST6GAL1 C9orf152 SNTN ARG2 BRAF SLC15A4 TNPO3 SLC26A9 SVOPL SYTL4 FAM162A RMDN3 RSPO1 ZBTB25 NAF1 AASDH TSLIG2 TMEM50B IRX6 VIRMA WDR53 ADAM12 ISG20L2 STAM2 SHROOM4 TMCO4 CDH1 YEATS2 TOX3 CARF CXCL12 RCAN1 URM1 JMY PIKFYVE GPM6A SEPTIN10 BBS2 NADK2 SPOCK2 RIPK1 HAT1 ATP1B4 ZBTB8A FGGY MARF1 ZC3HAV1L RAG1 RIPK4 MANEA STC1 MAK16 CDK12 CYTH3 ATP10D TERF2 WDR13 SQLE MCM6 DCAF5 RABGAP1 FBXW7 AZIN1 NPVF PDGFA SERINC2 IPO11 NUBPL PPIL4 PDGFC BMPER TYRO3 TMEM207 CHRDL1 GJD2 AGO4 METAP2 WDR26 MAP3K12 FAM221A ROCK1 ETV5 HPSE TCN2 MGAT4C MIGA2 FBXO33 GRK3 LRRC47 PRR5L DHX36 ATPSCKMT VPS35 ESS2 FLRT3 RTKN SLC38A4 TECRL COCH ADGRL3 SCN8A IBTK KCNH6 GAPVD1 LIN54 ATXN7L1 MYL11 RPP40 FMN1 ARHGEF7 MOSMO NEURL2 CTNNB1 MED14 FBXO15 BRWD1 DRAP1 SGSM2 TRPM7 FUCA2 SHISA2 ST3GAL5 COMMD9 CNMD ACADL UBQLN4 PHF5A FOXK1 BATF3 USP48 DNAJC16 RPP30 MOGS SCFD1 RHAG GUCY2C PHF20L1 SLF2 RLBP1 HIP1 CWF19L2 SASH1 ANGPT2 GABRP TBC1D12 ATP8A1 MFAP5 HACD2 PCDH7 SH3GL3 PEX7 MCOLN1 PLXNB1 C9orf72 HDGFL2 PDS5A DZANK1 GOLGA1 DCAF17 AKT3 MTPAP ERGIC3 EPC2 SEC22B SULT6B1 SLC61A1 PTRH2 TXNDC17 RECK PUM2 RNPC3 EDA NIT2 KCTD10 MEX3A ELP3 FLOT2 ATXN2 ADA SRFBP1 FGF8 COPS3 KMO SLC7A5 EIF1B ARMC2 HS3ST2 DNAJB12 ERCC3 KIF18A DHX38 NAA60 PYM1 RABEP1 DUSP19 PTPRK SAMM50 KCNH7 DTNA SLC25A26 MAP3K14 BACE1 CYSLTR1 DLGAP4 SLC4A4 PAQR7 GNAT2 ACBD3 SYT12 LPP IMP4 ALX3 SCTR MKRN2OS KCNA4 APPL1 SFRP2 BCLAF1 TGFB3 NID1 GLB1L CLDN19 TAL1 AUP1 USF3 CSTF3 DENND6A CLASP2 TRH GNPTAB NOS1 SYCE3 GIT2 SLC25A33 RMND5A IQCB1 SPRYD7 GINS2 CARMIL1 SNED1 TTC14 DNA2 RAB26 CNOT2 OPN4 SMAD5 KAT2A NPEPPS ZFHX3 CIAO2B SSR2 SHLD1 DSEL DIMT1 MMS19 PCGF5 ATP9A FKBP9 HHIPL2 USB1 TRPV2 OPCML WDR75 SMARCA4 PIWIL1 RFC4 NXPH3 CELA1 LDLRAD1 NCOA3 CDCP2 GAS7 PSMA3 ERC1 FPGS CNOT7 SP1 GFPT1 GOLGA4 NFRKB SAMTOR CNTN3 TBC1D15 LHX5 HARBI1 BMP7 SACS YLPM1 CDH20 CA6 TTC1 B3GAT2 NDUFA8 HYAL1 DOCK1 NR1H4 IGFBP1 GFM2 ADAMTS15 HPCAL4 GPATCH8 IDH3A DOCK10 ODAD2 DNAJC22 GSAP SH3RF2 EEF2K MCHR1 SH2D4B SENP6 MCM5 COQ10A RORA CBFB RER1 EPHA8 DEPDC1B F13B HLA-DMA PFKP CSDE1 TTC7B SACK1H LRSAM1 TRDMT1 BPNT1 ERCC6L VPS41 CTR9
